Paper: PMC8579601
Source: Rummagene, which extracts columns of genes from supplementary tables. Genes are given as human symbols even where the study used another organism, and not in the table's order.

Column: 13073_2021_Article_994.nxml--LOCUS
Genes (15): PAX2 CDYL2 KANSL1 KIAA1755 ERBIN SMOX SCN10A NUP93 XKR6 CRIM1 NSF CCDC141 MLLT10 CRHR1 AK7

Column: 13073_2021_994_MOESM1_ESM.docx-7-GENE
Caption: 2 UKB-derived principal components, and phenotype and genotype QC described below, we had 70,783 (34,4**1**)  Additional file 1:. Supplementary Methods (genetic data quality control, GWAS considerations, alternate genetic association models, and post GWAS details), Results (including alternate association models, GWAS post-processing), Tables S1 – S9, and Figures S1 – S52
Genes (33): KIAA1755 KANSL1 ERI1 CRHR1 EBF1 LRRC37A2 SPPL2C STH RNF183 RP1L1 XKR6 MLLT10 ARHGAP27 SKIDA1 MUC3A MAPKAP1 C8orf74 ARL17B SOX7 TRIP6 NSF PINX1 WNT3 MFHAS1 SCN10A ARL17A LRRC37A MAPT BLK L3MBTL2 MSRA PLEKHM1 SYT10
